Gene lists read by software from the paper's tables and supplementary files (Rummagene). Names were converted to human gene symbols, whatever the organism studied; row order is not kept.

Genes (18): CDH2 HPRT1 ICAM1 CDKN2A GAPDH COL1A1 MMP2 DCN CDKN1A ACTC1 COMP GUSB CNN1 PECAM1 FAP ACTA2 CCN2 IL6
Column: 41598_2024_65410_MOESM2_ESM.pdf-1-Target

Genes (20): SLC5A11 SLC5A1 SLC5A6 SERPINH1 SLC5A2 SLC2A1 SLC5A3 TAGLN SLC5A7 SLC5A8 SLC5A9 PKM TNC POSTN SLC5A10 SLC5A4 SLC5A5 SLC9A1 SIRT1 SLC5A12
Column: 41598_2024_65410_MOESM2_ESM.pdf-2-PFKP

Paper: PMC11252266
